Paper: PMC12532761
Source: Rummagene, which extracts columns of genes from supplementary tables. Genes are given as human symbols even where the study used another organism, and not in the table's order.

Column: 10456_2025_10000_MOESM1_ESM.pdf-10-Gene_product_alternate_names
Genes (14): AQP1, BMX, CHRM3, CLIC5, DIAPH3, EMCN, EPHB4, ESM1, GJA5, JAG1, KDR, PODXL, SGK1, TBX3

Column: 10456_2025_10000_MOESM1_ESM.pdf-11-TMTC1
Genes (10): APLNR, CCDC3, CLEC14A, FBLN2, GJA4, JAM2, NEO1, SOX17, UNC5B, UNC5C
